Gene lists read by software from the paper's tables and supplementary files (Rummagene). Names were converted to human gene symbols, whatever the organism studied; row order is not kept.

Genes (2045): AACS, AANAT, ABAT, ABCA1, ABCC10, ABCC5, ABCC6, ABCE1, ABCG1, ABHD1, ABHD14A, ABHD5, ABHD8, ABLIM2, ACADS, ACAT2, ACBD4, ACCS, ACKR5, ACLY, ACOX2, ACP3, ACP5, ACP7, ACR, ACSL1, ACSL3, ACSL6, ACSM3, ACSS2, ACTA2, ACTL6B, ADA2, ADAM8, ADAMTS10, ADAMTS13, ADAMTSL1, ADCY4, ADGRF1, ADGRL2, ADM, ADM2, ADRA2C, ADSS1, AEBP1, AEN, AFMID, AGA, AGR2, AGT, AHNAK2, AIF1L, AIRE, AK4, AKAP12, AKAP19, AKAP5, AKAP7, AKR1A1, AKR1B10, AKR1B15, AKR1C1, AKR1C3, ALDH1A1, ALDH1B1, ALDH1L2, ALDH4A1, ALDH7A1, ALDOC, ALG13, ALKAL2, ALOX15B, AMACR, AMPD3, AMY1B, AMY1C, ANGPTL4, ANKAR, ANKRD18A, ANKRD27, ANKRD30BL, ANKRD37, ANKRD45, ANLN, ANO1, ANO7, ANP32E, ANXA1, ANXA13, ANXA9, AOX1, AP1G2, AP1S3, AP4M1, APBB1, APBB2, APBB3, APCDD1, APH1B, APLN, APOBEC1, APOC1, APOL1, AQP12A, AQP8, ARG2, ARHGAP11B, ARHGEF19, ARHGEF37, ARID5A, ARID5B, ARL14, ARL17A, ARLN, ARMCX1, ARMCX4, ARPC4-TTLL3, ARSA, ARSD, ARVCF, ASB18, ASB4, ASCL2, ASF1B, ASGR1, ASPH, ASPM, ASPRV1, ATAD2, ATAD3A, ATAD3C, ATAD5, ATAT1, ATF3, ATL3, ATP12A, ATP1A3, ATP1A4, ATRX, ATXN1, ATXN2, AUNIP, AURKA, AURKB, AXIN2, B3GLCT, B3GNT4, BACE2, BAG2, BBS1, BCAR1, BCAS3, BCAS4, BCL2, BCL3, BCO2, BCORL1, BCR, BDH2, BEST2, BHLHE40, BICC1, BIRC5, BKGD, BLM, BLNK, BMAL2, BMF, BMP1, BMP3, BMP4, BMP7, BMX, BNC2, BORA, BPIFA1, BRCA1, BRCA2, BRIP1, BSDC1, BTBD17, BTG2, BTG3, BTN2A2, BTN3A1, BTNL8, BUB1, BUB1B, C11orf52, C11orf96, C16orf95, C17orf107, C17orf67, C1QTNF12, C1R, C1RL, C1orf21, C1orf53, C2CD4A, C2CD4B, C3orf52, C3orf85, C4BPA, C4orf33, C5orf34, C5orf58, C6orf141, C6orf15, C8orf33, C8orf44-SGK3, C9orf40, CA1, CA2, CA4, CA9, CAB39L, CABLES2, CABP1, CACNA1C, CACNA2D2, CACNB2, CADPS, CALB1, CALCOCO1, CALHM2, CAMK2D, CAPN13, CAPN9, CAPS2, CARD16, CASK, CASP1, CASP5, CASP6, CATSPERQ, CATSPERZ, CBFA2T2, CBFA2T3, CBLB, CBR3, CCDC102A, CCDC106, CCDC126, CCDC142, CCDC146, CCDC150, CCDC159, CCDC170, CCDC18, CCDC183, CCDC34, CCDC57, CCDC66, CCDC68, CCDC74A, CCDC74B, CCDC80, CCDC88B, CCDC9B, CCL20, CCN2, CCN3, CCN4, CCNA2, CCNB1, CCNB2, CCND1, CCNDBP1, CCNE1, CCNE2, CCNF, CCNG2, CCNL2, CCNYL1, CCR1, CCR6, CCRL2, CCS, CCZ1, CD109, CD14, CD248, CD320, CD36, CD44, CD55, CD59, CD70, CD82, CD83, CD86, CDA, CDC20, CDC25A, CDC25C, CDC45, CDC7, CDCA2, CDCA3, CDCA5, CDCA7L, CDCA8, CDCP1, CDH11, CDH13, CDH16, CDH2, CDHR1, CDHR5, CDK1, CDKN2C, CDKN2D, CDKN3, CDT1, CDV3, CEACAM1, CEACAM3, CEACAM6, CEACAM7, CEBPB, CECR2, CEL, CELF3, CEMIP, CENPA, CENPE, CENPF, CENPH, CENPI, CENPK, CENPM, CENPN, CENPO, CENPT, CENPU, CENPW, CEP128, CEP152, CEP55, CEP68, CERS1, CES2, CFAP251, CFAP300, CFD, CFI, CFTR, CGNL1, CHAC1, CHAC2, CHAF1A, CHD6, CHDH, CHEK1, CHEK2, CHKB, CHRM1, CHRNA5, CHST2, CHST6, CIB2, CIMIP2A, CIRBP, CISH, CIT, CKAP2L, CKB, CKMT1A, CKMT2, CKS1B, CKS2, CLC, CLDN12, CLDN2, CLDND2, CLEC3B, CLMB, CLMN, CLPB, CLSPN, CLSTN2, CLSTN3, CLTCL1, CLU, CMC2, COBLL1, COL14A1, COL16A1, COL17A1, COL1A1, COL1A2, COL27A1, COL4A4, COL5A2, COL8A1, COMP, COQ3, COQ8A, CORO2A, CPE, CPLANE1, CPNE5, CPT1A, CPXM1, CPXM2, CRPPA, CRTC1, CSAD, CSF1, CSNK1E, CSRNP1, CSRP2, CSTB, CTF1, CTHRC1, CTNNAL1, CTPS1, CTSF, CTSH, CTSK, CTSL, CTSO, CTTNBP2, CUL7, CUL9, CWH43, CXCL12, CXCL8, CXCR4, CYB5R2, CYB5R4, CYCS, CYP1B1, CYP2D6, CYP2U1, CYP4X1, CYP4Z1, CYP51A1, CYSRT1, DAB2, DACH1, DACT3, DAPL1, DBF4, DBN1, DCN, DDAH2, DDIAS, DDIT3, DDIT4, DDX17, DDX21, DEFA5, DEFA6, DENND1A, DENND1C, DENND2B, DENND5B, DEPDC1, DEPDC1B, DHCR7, DHFR, DHRS12, DHRS2, DHRS3, DHRS9, DHRSX, DIAPH1, DIAPH3, DISC1, DKK1, DLGAP5, DLL1, DMAP1, DMD, DMRTC1, DNA2, DNAAF11, DNAH12, DNAH2, DNAJC28, DNAJC4, DNALI1, DNASE1, DNASE1L2, DNMT1, DNMT3A, DOCK1, DOCK9, DONSON, DOT1L, DPEP1, DPF3, DPYSL3, DRD2, DSCAML1, DSCC1, DSE, DTL, DTYMK, DUOX2, DUOXA2, DUSP1, DUSP18, DUSP5, DUSP6, DUT, DYNC2I2, E2F1, E2F2, E2F7, E2F8, EBF1, EBLN2, EBP, ECT2, EDARADD, EDEM3, EFL1, EFNA1, EFNB1, EFNB2, EGFL8, EGFR, EGLN3, EGR1, EIF2B3, EIF4EBP1, EIF4EBP2, EIF4G3, ELAPOR1, ELF5, ELMOD2, ELOF1, ELOVL5, ELOVL6, EME1, EMID1, EMP3, ENGASE, ENO1, ENO2, ENPP5, EPAS1, EPB41L2, EPHA10, EPHA2, EPHA4, EPHA8, ERCC6L, ERICH4, ERMAP, ERMARD, ERMP1, ERO1A, ERP27, ERRFI1, ESCO2, ESPL1, ETHE1, ETNK2, ETV4, EXO1, EXOC3L1, EXOC3L4, EXOC7, EYA1, EZR, F3, FA2H, FABP1, FABP5, FADS3, FAIM2, FAM111A, FAM111B, FAM120C, FAM135A, FAM13A, FAM174B, FAM216A, FAM221A, FAM222A, FAM228B, FAM25A, FAM47E, FAM81A, FANCA, FANCB, FANCD2, FANCI, FARSB, FAS, FASN, FAXDC2, FBLIM1, FBLN2, FBXO10, FBXO2, FBXO44, FBXO5, FCGRT, FCMR, FDFT1, FDPS, FEN1, FES, FGD3, FGD4, FGD5, FGF13, FGF9, FGFBP1, FHIP2A, FHL2, FIRRM, FJX1, FKBP5, FKBP7, FLCN, FLYWCH1, FMO4, FMO5, FN1, FNDC10, FNDC3B, FOLR1, FOS, FOSL1, FOXM1, FOXO4, FOXP1, FRAS1, FRMD4A, FRRS1, FRY, FSCN1, FSIP2, FSTL3, FTL, FTO, FUT4, FZD2, FZD3, FZD8, FZD9, GABARAP, GABARAPL1, GABBR1, GABRB1, GABRE, GADD45B, GALC, GALNT5, GALT, GAN, GARNL3, GAS2L3, GBA3, GBP3, GCLM, GCNT3, GDF15, GDPD5, GEN1, GFI1, GFPT1, GGA1, GHR, GHRH, GINS1, GINS2, GINS3, GINS4, GIT2, GJB2, GJB3, GJB4, GJC3, GJD4, GK, GLB1L, GLI3, GLIPR2, GLMP, GLRA2, GLRX, GMFG, GNAI3, GNAL, GNE, GNG4, GOLGA6C, GOLGA6L4, GOLGA6L7, GOLGA7B, GOLGA8A, GOLGA8R, GOLGA8S, GOT1, GPA33, GPATCH4, GPC2, GPD2, GPER1, GPI, GPR179, GPR19, GPRASP1, GPRC5A, GPRC5B, GPRIN2, GPT2, GPX7, GRB10, GREM1, GRHL3, GRIN2C, GRIN2D, GRM1, GRM8, GSDMD, GSTA4, GSTT2, GTF2I, GTF2IRD2, GTF2IRD2B, GTSE1, GUCA2A, GULP1, GZMB, H1-2, H1-3, H1-4, H1-5, H2AC13, H2AC16, H2AC17, H2AC19, H2AC20, H2AC6, H2AX, H2BC26, H2BC3, H3C10, H3C15, H3C2, H3C8, H4C16, H4C3, HAGHL, HAS2, HAS3, HASPIN, HBD, HBEGF, HCN1, HDAC5, HELLS, HELZ2, HEPACAM2, HES1, HES2, HES5, HEXD, HEY1, HGSNAT, HHAT, HHLA2, HIC1, HIP1, HJURP, HK1, HK2, HKDC1, HLA-DQB1, HLA-DQB2, HMBOX1, HMGA2, HMGCR, HMGCS1, HMGN3, HMMR, HMOX1, HNF1A, HOMER1, HOMER3, HOXA2, HOXA5, HOXA7, HOXB2, HOXB7, HOXB9, HOXC8, HS6ST2, HSD17B12, HSD17B2, HSD17B6, HSD17B7, HSPA6, HSPA9, HSPD1, HTATIP2, HTR4, HTRA3, HYAL1, IARS1, ID1, IDI1, IDNK, IDUA, IER3, IFI30, IFNLR1, IGF2BP2, IGFBP7, IGFL1, IGFL2, IGLL1, IGLL5, IL11RA, IL15, IL17RB, IL17RC, IL18, IL1B, IL1R2, IL1RAP, IL1RN, IL23A, IL33, IL4R, IL6R, INCENP, INMT, INSIG1, IPO4, IPO7, IQCK, IQCN, IQGAP3, IQSEC2, IRS1, IRS2, IRX3, IRX5, ISG20, ISM2, ISX, ITGA3, ITGA7, ITGA9, ITGB3BP, ITGB8, ITGBL1, ITLN1, ITM2A, ITM2C, ITPKA, ITPR2, IYD, JADE1, JAML, JPT2, JUN, JUNB, KANK1, KBTBD3, KCNG1, KCNG3, KCNH6, KCNH8, KCNJ12, KCNJ2, KCNJ8, KCNMA1, KCNS3, KCNT1, KCTD12, KCTD9, KIAA0040, KIAA0319L, KIAA0408, KIDINS220, KIF11, KIF12, KIF14, KIF15, KIF18A, KIF19, KIF20A, KIF20B, KIF21A, KIF22, KIF23, KIF24, KIF25, KIF2C, KIF3C, KIF4A, KIFC1, KIZ, KLF12, KLF17, KLF2, KLHDC2, KLHL24, KLHL32, KLK1, KLK12, KLK3, KLK4, KLK6, KLK7, KLKB1, KLRG2, KNL1, KNSTRN, KNTC1, KPNA2, KPNA7, KRABD2, KRABD4, KRT12, KRT18, KRT20, KRT23, KRT32, KRT6B, KRT79, KRT8, KRT80, KRTAP3-3, L3MBTL1, LAIR2, LAMA1, LAMC2, LAMP3, LAT2, LBR, LCK, LCOR, LDAH, LDB1, LDHA, LDHD, LDLR, LEFTY1, LETM1, LGALS14, LGI2, LGI4, LGR5, LIF, LIG1, LIMCH1, LIME1, LINGO3, LIPG, LIX1L, LMNB2, LMO7, LMTK1, LOC107987004, LOC112694756, LOC728743, LONRF3, LOXL1, LPCAT4, LPIN1, LRBA, LRP8, LRR1, LRRC10B, LRRC19, LRRC2, LRRC31, LRRC36, LRRC4, LRRC56, LRRC66, LRRC73, LRRFIP1, LRRIQ4, LSP1, LSS, LTBP1, LTBP3, LY6G6C, LY6G6D, LY9, LYAR, LYPD8, LYRM9, LZTS2, LZTS3, MAB21L4, MACF1, MAD2L1, MAFF, MAGEA6, MAGEB6, MAGED1, MAGED2, MAGOHB, MALL, MAML3, MAN2B1, MAN2C1, MANEA, MAP2K3, MAP2K6, MAP3K5, MAP3K6, MAPK8IP3, MAPK9, MAPRE3, MASTL, MAZ, MB, MBD5, MBNL3, MBTD1, MCF2L, MCM10, MCM2, MCM3, MCM4, MCM5, MCM6, MCRIP1, MCTP2, MDK, ME1, ME3, MEGF11, MELK, MESP1, MESP2, METRN, METTL22, MEX3A, MFAP2, MFAP5, MFSD2A, MFSD6L, MFSD8, MGA, MGAM2, MIA, MICAL2, MIER3, MKI67, MLLT3, MLXIP, MLXIPL, MMAA, MMD, MME, MMP1, MMP23B, MMP24, MMP7, MMS22L, MND1, MNS1, MOCS3, MPC1, MPZL2, MRAP2, MRM1, MROH8, MSLN, MSMO1, MT1E, MT1F, MTARC2, MTCL3, MTERF2, MTFP1, MTFR2, MTHFD1L, MTHFD2, MTMR11, MUC12, MUC2, MUC5B, MVD, MVK, MXD1, MXD4, MXI1, MYBL1, MYBL2, MYCL, MYCN, MYEOV, MYL2, MYL6B, MYL9, MYLIP, MYLK, MYLK2, MYLK4, MYO15B, MYO19, MYO1A, MYO7A, MYO7B, MYT1, MZT1, N4BP2L1, N4BP2L2, NACC2, NAIP, NANOG, NANOS1, NAT8, NBEA, NCAM1, NCAPD2, NCAPD3, NCAPG, NCAPG2, NCAPH2, NCF2, NCK2, NCR3LG1, NDC1, NDC80, NDNF, NDRG1, NEB, NECTIN3, NEDD9, NEIL1, NEK2, NEK6, NETO2, NEU1, NEU4, NEURL2, NEURL3, NFAT5, NHS, NIBAN1, NID1, NID2, NINL, NLE1, NMNAT3, NOS3, NOSTRIN, NOVA1, NOXA1, NPAP1, NPEPL1, NPFF, NPHP1, NPHP3, NPIPB11, NPIPB3, NPL, NPSR1, NPTN, NPY1R, NR1H4, NR4A3, NR6A1, NRARP, NREP, NRGN, NRIP2, NRTN, NSD2, NTN1, NUAK2, NUDT8, NUF2, NUGGC, NUP210, NUP50, NUP58, NUSAP1, NXF1, NXPE1, NXPE4, OAS1, OBSCN, OBSL1, OCA2, ODAD1, ODAM, ODF2L, OGA, OIP5, OLFML2B, OR1J1, OR52E8, ORC1, ORC6, ORM1, OSBP2, OSR2, OVGP1, OXCT1, OXNAD1, OXTR, P2RX5, P2RX7, P4HA1, P4HA2, PABPC1L, PACSIN1, PACSIN3, PADI1, PADI2, PAG1, PAH, PALLD, PALM3, PAPSS2, PAQR6, PAQR8, PARP10, PARPBP, PBK, PBX1, PBX2, PBX3, PBXIP1, PCDHB10, PCDHB11, PCDHB16, PCDHB9, PCDHGA8, PCGF3, PCK1, PCLAF, PCMTD2, PCNA, PCNX4, PCOLCE, PCOLCE2, PCSK5, PCSK6, PCSK9, PDE4D, PDE6A, PDE9A, PDGFA, PDGFRA, PDK1, PDK2, PDK3, PDS5A, PDZK1, PDZRN3, PEBP4, PEG3, PELI2, PEX11G, PFKFB2, PFKP, PGAM1, PGAM5, PGAP3, PGAP4, PGF, PGGHG, PGK1, PGM2L1, PGPEP1, PHC1, PHF11, PHGDH, PHKA2, PHLDA2, PHLDB1, PHLDB3, PIANP, PIF1, PIGR, PIK3R1, PIK3R3, PIK3R5, PILRB, PIM1, PIMREG, PIR, PITX1, PJVK, PKD2, PKDCC, PKIG, PKM, PKMYT1, PLA2G12A, PLA2G12B, PLA2G3, PLA2G4C, PLA2G7, PLA2R1, PLAAT2, PLAAT4, PLAC8, PLAGL2, PLAUR, PLB1, PLCB2, PLCB4, PLCD1, PLD2, PLEKHB1, PLEKHG5, PLEKHG7, PLIN2, PLIN5, PLK1, PLK2, PLK3, PLK4, PLOD2, PLPP3, PLPP5, PLXDC2, PLXND1, PMAIP1, PMFBP1, PNKD, PNLIPRP2, PNMT, PNP, PNPLA7, PNRC1, POC1A, POFUT4, POGLUT3, POGZ, POLA2, POLE2, POLM, POLQ, POLR1G, POLR2J3, POLR3G, POLR3GL, POMZP3, POPDC2, POTEB3, POTEM, PPAN-P2RY11, PPBP, PPCS, PPFIBP2, PPIAL4G, PPIL1, PPIL6, PPM1B, PPM1J, PPP1R15A, PPP1R3G, PPP2R2C, PPP6R1, PPTC7, PRAP1, PRB2, PRB4, PRC1, PRDM1, PRDM13, PRDM2, PRDX5, PREX1, PRIM1, PRKACB, PRKAR2B, PRKDC, PROC, PROCR, PROM1, PROM2, PROX1, PRPH, PRR11, PRR36, PRSS12, PRSS23, PRSS33, PRUNE2, PRXL2C, PSAT1, PSCA, PSMC3IP, PSMD10, PSTPIP2, PTCH1, PTGER2, PTGS1, PTK2B, PTK7, PTPN21, PTPRC, PTPRF, PTPRH, PTPRN2, PTPRO, PTTG1, PTTG2, PUM3, QKI, QPCTL, QTGAL, RAB23, RAB26, RAB32, RAB37, RAB42, RABEP2, RACGAP1, RAD18, RAD50, RAD51, RAD51AP1, RAD54B, RAD54L, RAI14, RALGPS1, RALGPS2, RANBP1, RANBP10, RANBP17, RAP1GAP, RAP1GAP2, RAPH1, RARG, RARRES2, RASD1, RASIP1, RASL11B, RASSF4, RBCK1, RBL1, RBM11, RBM38, RBM43, RBMS1, RBP1, RCAN1, RCC1, RCN3, RDH12, RDH5, RDM1, RDX, RECQL4, REEP2, REEP6, REG1A, REG1B, REG4, RELL1, RENBP, REP15, REXO5, RFC3, RFC4, RFPL1, RFX5, RGL1, RGL3, RGMB, RGS10, RGS16, RHBDL2, RHEBL1, RHOBTB1, RHOJ, RIBC2, RIIAD1, RIMKLA, RINL, RMI2, RMP64, RNASE6, RND3, RNF122, RNF144A, RNF150, RNF152, RNF180, RNF183, RNF19B, RNF207, RNF213, RNF43, RNFT2, RORC, RPA4, RPL39L, RPS26, RPS6KA5, RRAD, RRM1, RRM2, RRP12, RTKN2, RTL10, RTN4R, RTN4RL1, RTP4, RUMY2, RUMY4, S100A1, S100A2, S100A4, S100A6, S100A7, S100A9, S100P, SAC3D1, SACK1B, SACK1D, SAMD3, SAMD5, SAPCD2, SASS6, SATB1, SAXO5, SBK1, SC5D, SCD, SCD5, SCEL, SCG5, SCHIP1, SCIN, SCLY, SCML4, SCN3B, SCNN1A, SCNN1B, SCPEP1, SCRN1, SDCBP2, SEC14L4, SELENBP1, SELENOI, SELENOM, SELENOP, SEMA3C, SEMA3F, SEMA7A, SERHL2, SERPINA1, SERPINA10, SERPINA6, SERPINA7, SERPINB5, SERPINB8, SERPINE2, SERPINF1, SESN1, SESN3, SETDB1, SEZ6L2, SF1, SFN, SFRP1, SFXN5, SGMS2, SGO1, SGO2, SGPP2, SGSM2, SH2B2, SH2D4A, SH2D5, SH3BGRL, SH3D19, SHANK2, SHCBP1, SHISA6, SHMT2, SHROOM4, SHTN1, SIGLEC15, SIN3B, SIRAL2, SIRPB1, SIRT4, SKA1, SKA2, SKA3, SKIL, SLC12A2, SLC13A3, SLC16A1, SLC16A11, SLC16A3, SLC16A4, SLC16A6, SLC18B1, SLC1A1, SLC1A4, SLC1A5, SLC22A11, SLC24A3, SLC25A15, SLC25A16, SLC25A27, SLC25A29, SLC25A34, SLC25A42, SLC25A51, SLC26A11, SLC26A2, SLC27A1, SLC27A2, SLC27A5, SLC2A1, SLC2A12, SLC2A14, SLC2A5, SLC2A6, SLC2A8, SLC30A2, SLC31A1, SLC35A3, SLC35D2, SLC35D3, SLC38A1, SLC38A10, SLC38A5, SLC39A2, SLC39A5, SLC3A1, SLC40A1, SLC41A2, SLC43A2, SLC46A1, SLC49A3, SLC4A8, SLC51A, SLC51B, SLC6A14, SLC6A6, SLC6A7, SLC6A8, SLC7A11, SLC7A7, SLC8A1, SLC9D1, SLCO3A1, SLFN5, SLK, SLMAP, SMAD9, SMC2, SMC4, SMG5, SMIM1, SMIM3, SMIM32, SMIM5, SMN1, SMO, SMOC2, SMTN, SMTNL2, SNCAIP, SNCB, SNN, SNRPA1, SNRPN, SNX29, SNX9, SOCS1, SOCS2, SOCS3, SOD3, SORBS1, SORBS2, SORL1, SOWAHC, SOWAHD, SOX13, SOX4, SOX6, SOX8, SP100, SPAG1, SPAG5, SPAG9, SPATA20, SPATA21, SPC24, SPC25, SPDEF, SPDL1, SPDYE18, SPEN, SPHK2, SPINK5, SPMIP5, SPMIP6, SPOCD1, SPRED1, SPRED2, SPRR1B, SPRR2A, SPRR3, SPRY1, SPRY2, SPRY4, SPTB, SPTLC3, SQLE, SQOR, SREBF1, SRPK3, SRXN1, SSR1, STAG2, STARD13, STARD3, STARD4, STARD9, STAT6, STEAP3, STIL, STK24, STK3, STK31, STK36, STK38, STK38L, STMN3, STOM, STON1, STOX2, STX19, STX3, STYK1, SULF1, SULT1C2, SULT2A1, SULT2B1, SUSD6, SYBU, SYNGR1, SYTL1, SZT2, TAC4, TACC3, TAF1C, TAF4B, TAGLN, TAMALIN, TAPBP, TAPBPL, TAS1R3, TBC1D10B, TBC1D31, TBCK, TBX15, TCEAL1, TCEAL2, TCF19, TCF4, TCF7L2, TCOF1, TDP2, TDRD6, TECRL, TEDC1, TEDC2, TEF, TENT5C, TERT, TET1, TET2, TEX30, TFF1, TFF2, TFF3, TFRC, TGFBI, TGM2, THAP10, THBS2, THBS3, THEMIS2, THNSL2, THRA, THSD4, THY1, TIA1, TIAM1, TIAM2, TICRR, TIE1, TINAG, TIPARP, TIPE1, TIPIN, TJP2, TK1, TKT, TLE4, TLR4, TM4SF1, TMC4, TMC7, TMED6, TMEM131L, TMEM132A, TMEM150C, TMEM158, TMEM175, TMEM178A, TMEM178B, TMEM200A, TMEM237, TMEM25, TMEM35A, TMEM44, TMEM52, TMEM63A, TMEM79, TMEM89, TMEM91, TMEM92, TMEM97, TMPO, TMPRSS13, TMPRSS4, TMPRSS6, TNFRSF10A, TNFRSF10C, TNFRSF10D, TNFRSF11B, TNFRSF25, TNFRSF6B, TNFSF13B, TNFSF15, TNFSF9, TNIK, TNNC1, TNNC2, TNS1, TNS4, TOMM40, TOP2A, TP53I11, TP53I3, TP53INP1, TP53INP2, TPK1, TPM2, TPM3, TPTE, TPX2, TRA2B, TRABD2B, TRAF5, TRAIP, TRAK2, TRAP1, TRAPPC3L, TREH, TRIB3, TRIM14, TRIM15, TRIM24, TRIM45, TRIM47, TRIM54, TRIP13, TRNP1, TRNT1, TROAP, TRPM4, TRPM6, TSC1, TSPAN2, TSPAN4, TSPAN7, TSPEAR, TSPYL5, TTBK1, TTC39B, TTC9B, TTC9C, TTF2, TTK, TTLL1, TUBA1B, TUBB6, TUBG1, TUBGCP4, TUSC3, TUT4, TXNRD1, TYMS, TYRO3, UBALD2, UBD, UBE2C, UBE2S, UBE2T, UCP2, UGT2B10, UGT2B11, UGT2B15, UGT2B7, UHRF1, ULBP1, ULBP2, ULK3, UMODL1, UNC5B, UNC80, UNC93A, UNKL, UPP1, USP53, UTP15, UTRN, UTS2, VAMP5, VANGL2, VASN, VAV3, VCAN, VCX2, VEGFA, VGF, VHL, VIPR1, VLDLR, VMAC, VNN1, VPS18, VWA2, VWA5B2, WARS1, WBP1, WDFY3, WDHD1, WDR33, WDR4, WDR45, WDR6, WDR62, WIPI2, WNK2, WNT10A, WNT11, WTIP, WWTR1, XCL1, XPNPEP2, XPOT, XRCC3, YARS1, YBX2, YPEL1, YPEL3, YPEL4, YRDC, YTHDC1, ZBED1, ZBED3, ZBP1, ZC4H2, ZDHHC11, ZDHHC11B, ZFP14, ZFP36, ZFTA, ZG16B, ZIC2, ZIC5, ZKSCAN1, ZMIZ1, ZMIZ2, ZMYM3, ZNF10, ZNF124, ZNF155, ZNF157, ZNF165, ZNF177, ZNF223, ZNF226, ZNF234, ZNF254, ZNF266, ZNF3, ZNF345, ZNF350, ZNF362, ZNF367, ZNF417, ZNF423, ZNF425, ZNF426, ZNF43, ZNF433, ZNF44, ZNF441, ZNF500, ZNF506, ZNF513, ZNF521, ZNF552, ZNF559, ZNF563, ZNF577, ZNF606, ZNF608, ZNF613, ZNF627, ZNF658, ZNF660, ZNF682, ZNF69, ZNF709, ZNF75A, ZNF763, ZNF775, ZNF782, ZNF821, ZNF846, ZNF862, ZNRF1, ZNRF3, ZSCAN18, ZSCAN26, ZSCAN31, ZSCAN9, ZSWIM3, ZWILCH, ZWINT
Column: 13073_2021_926_MOESM3_ESM.xlsx-BoC237-Unnamed_18

Genes (996): ABAT, ABCA7, ABCC10, ABHD1, ABHD5, ABL2, ABLIM1, ABRAXAS1, ACHE, ACOT8, ACOXL, ACSF2, ACSL6, ACVR2A, ADA2, ADAMTS9, ADAMTSL1, ADARB1, ADGRA2, ADGRB2, ADH1A, ADH1C, ADPRH, ADRA2C, ADTRP, AHNAK, AIG1, AK2, AKAP12, AKR1B1, AKR1B10, AKR1B15, ALCAM, ALG13, ANGEL2, ANKRD17, ANKRD18A, ANO6, ANXA13, ANXA3, ANXA5, APBB2, APOL2, AREG, ARHGAP4, ARHGAP44, ARHGEF10, ARHGEF26, ARHGEF3, ARID5B, ARL15, ARMCX1, ATAD2, ATAD3C, ATF3, ATM, ATOH7, ATP12A, ATP13A4, ATP5MC1, ATXN1, AUNIP, AURKB, AVPI1, AXIN2, AZIN2, BACE2, BAG2, BBS12, BCAP29, BCAR3, BCAS4, BCL9L, BCO1, BDKRB2, BEGAIN, BEST4, BHLHE40, BICC1, BIN2, BIRC3, BMP4, BMPER, BNIP3, BOD1L1, BRCA2, BRSK2, BRWD1, BTBD16, BTN3A2, C11orf96, C16orf89, C17orf67, C1R, C1orf198, C1orf52, C2, C22orf39, C2orf72, C2orf92, C3orf52, C3orf70, C6orf141, C6orf15, C9orf40, CA1, CA2, CA4, CA9, CACNA1C, CALB1, CALHM2, CAMK1D, CANT1, CAPN12, CAPN13, CAPN2, CAPN8, CARD8, CARNMT1, CASK, CASP10, CATSPERZ, CBS, CC2D2A, CCDC146, CCDC149, CCDC80, CCDC92, CCL28, CCN2, CCN4, CCNA2, CCNB1, CCND2, CCNE2, CCNK, CCNYL1, CCRL2, CD109, CD7, CDC25A, CDC25C, CDC45, CDC7, CDCA5, CDCA7, CDCA7L, CDCA8, CDH11, CDH2, CDK1, CDKN2A, CDKN2C, CDT1, CEBPB, CEL, CELF3, CENPA, CENPH, CENPI, CENPK, CENPM, CENPN, CEP152, CEP170, CES1, CFAP300, CFB, CFTR, CGNL1, CHADL, CHCHD7, CHEK1, CHEK2, CHP2, CHRM2, CHRM3, CHST6, CHTF18, CIMIP2C, CITED2, CKM, CKMT1A, CKMT2, CKS1B, CLDN23, CLEC3B, CLOCK, CLPB, CLPS, CLTB, CMTM3, CNTFR, COL1A1, COL27A1, COL6A1, COL8A1, CORO2A, COXFA4L3, CPE, CPPED1, CRTC1, CRYM, CSGALNACT1, CSTA, CTIF, CTSC, CTSF, CTSH, CTSO, CUL7, CXADR, CXCL12, CXCR4, CYB5R5, CYBRD1, CYFIP2, CYP4F2, CYP4F3, DAB2, DAPL1, DCTD, DEFB1, DEGS1, DENND2A, DENND2B, DEPDC1, DHFR, DHRS2, DIAPH3, DISP1, DLX4, DMBT1, DMKN, DNAH14, DNAH2, DNAJC6, DNASE1, DNASE1L2, DOCK1, DOCK9, DPF3, DPP4, DQX1, DSCC1, DSTYK, DUSP10, DUSP5, E2F8, EED, ELMOD2, ELOVL6, EMC9, EME1, ENPP1, ENTREP2, EPB41L2, EPHA4, EREG, ERICH2, ERICH4, ERO1A, ERP27, ESCO2, ETS2, F3, F7, FAAH2, FABP5, FADS2, FAM110C, FAM131B, FAM169A, FAM20C, FANCA, FANCD2, FANCG, FAR1, FAS, FAXDC2, FBXL2, FBXO16, FCGR2C, FCRLB, FFAR4, FGFR1, FGFR3, FGFRL1, FHDC1, FHL3, FKBP10, FKBP4, FLCN, FOXC1, FOXO3, FRAS1, FRMD5, FRRS1, FTL, FUBP1, FZD3, FZD5, FZD8, GABBR1, GABPB1, GADD45A, GADD45B, GALC, GALNT10, GALNT2, GAN, GARNL3, GASK1B, GATC, GDF10, GDF15, GDPD5, GET1, GGPS1, GGT1, GGTLC3, GHR, GINS1, GINS2, GIT2, GJC3, GLB1, GLIPR2, GLRA2, GNE, GOLGA6L4, GOLGA6L9, GOLGA8R, GOLM1, GPCPD1, GPD2, GPER1, GPRC5B, GRB10, GREM1, GRHL1, GSAP, GSTA4, GUF1, H1-2, H1-3, H1-4, H1-5, H2AC13, H2AC16, H2AC17, H2AC19, H2AC6, H2AC7, H2AC8, H2BC11, H2BC12, H2BC13, H2BC14, H2BC17, H2BC3, H2BC5, H2BC9, H3-7, H3C10, H3C2, H4C13, H4C2, H4C3, H4C4, HAGHL, HAPLN3, HAS2, HAS3, HAUS5, HAUS7, HEBP1, HES2, HEXIM1, HIRIP3, HJURP, HLA-F, HMMR, HOMER3, HOXA11, HOXA9, HSD11B1L, HSD17B2, HSD17B6, HSD17B8, HSP90AA1, HSPB1, HTATIP2, HTR4, HTRA1, HTT, HYI, ID1, IER3, IFITM2, IFT140, IGDCC4, IGLL5, IKZF2, IL15, IL1R2, IL32, IL33, IL40, IL7, INSIG1, INTS6L, IP6K2, IPO9, IQCK, IQSEC2, IRAG2, IRX3, IRX5, ITGA9, ITM2C, ITPRIP, ITPRIPL1, IZUMO2, JADE1, JAK3, JPT2, JSRP1, KANK4, KAT2B, KCNG3, KCNJ12, KCNJ2, KCNMA1, KCNS3, KCNT1, KCTD9, KDM7A, KIAA0408, KIF15, KIF22, KIF26A, KIF3A, KIF3C, KLC3, KLF12, KLF4, KLF6, KLHL3, KLK1, KLK6, KLK7, KLK8, KMT5A, KPNA7, KRAS, KRT18, KRT8, KRTAP3-3, KYAT1, LARP1B, LARP6, LDHB, LDHD, LEKR1, LGALS9, LGALS9C, LHPP, LILRA4, LMCD1, LMO4, LMTK2, LPAR2, LPCAT1, LRBA, LRP12, LRRC10B, LRRC19, LRRC32, LRRC34, LRRC4, LRRC56, LRRC8E, LRRFIP1, LY6E, LY6G6D, LY75, LZTS3, MAFF, MAGT1, MAN1C1, MAN2B1, MAN2B2, MAOA, MAP3K20, MAP4K4, MAPK8IP3, MASTL, MAT1A, MATCAP2, MC1R, MCM4, MDFI, ME1, ME3, MEF2D, MELK, MESP1, METTL27, MFGE8, MGAM2, MIER3, MIMS2, MKRN1, MLF1, MMP28, MND1, MOCS1, MORN1, MPZL2, MRC2, MRM1, MRPS18B, MSI2, MSLN, MSN, MST1R, MSX1, MTARC1, MTCL1, MTFP1, MTFR2, MTHFD1L, MTURN, MXD4, MXRA7, MYLK, MYO15B, MYO3A, MYOM3, MYRIP, NAA50, NAB1, NANOG, NANS, NAT14, NAT8, NCAPH2, NCF2, NCR3LG1, NDC80, NDNF, NDRG4, NEBL, NECTIN3, NEDD4L, NEDD9, NEK1, NEK2, NES, NETO2, NEU4, NFE2L3, NFIA, NFIX, NFKB2, NFYA, NGRN, NIBAN1, NINL, NLN, NMNAT3, NOD2, NOL4L, NOS3, NOTCH4, NPHP1, NPSR1, NPY1R, NQO1, NR1D2, NR1H4, NR2F1, NR3C1, NR4A2, NRARP, NRP2, NRXN2, NSMF, NSUN7, NT5C2, NT5DC3, NUF2, NUPR1, NUPR2, NUS1, NXPE2, OCLN, ODAM, OIP5, ORAI2, ORC6, OTUD7A, OXR1, P2RX7, P3H2, P3H3, PACSIN3, PADI2, PAIP2B, PALLD, PAM, PANK3, PAQR8, PARPBP, PBK, PBLD, PCDHGA2, PCK1, PCNX2, PCNX4, PDE4A, PDE9A, PDIK1L, PDS5A, PDZK1, PELI2, PER1, PERP, PEX11A, PGAP4, PGGHG, PGM5, PGPEP1, PHF1, PHTF1, PHYHIPL, PI3, PIF1, PIK3R1, PIMREG, PIP5K1B, PIP5K1C, PITPNM2, PKIB, PLA2G12B, PLA2G4C, PLA2G7, PLAAT3, PLAAT4, PLAC8, PLAU, PLB1, PLCB1, PLCB2, PLCB4, PLCG2, PLEKHG7, PLEKHS1, PLIN2, PLS3, PMAIP1, PNMT, PNPLA3, PNRC1, POC1A, PODXL, PON3, POT1, POU4F1, POU5F1, PPARGC1B, PPM1H, PPM1N, PPP1R14A, PPP1R1B, PPP1R36, PPTC7, PRAC2, PRADC1, PRB2, PRIM1, PRKACB, PRKAR2B, PRLR, PROM1, PRR11, PRR36, PRRG4, PRRT1, PRSS1, PRSS2, PRSS3, PRSS33, PSD3, PSEN2, PSMB8, PSMC3IP, PSMG1, PSPC1, PSTPIP2, PTCH1, PTGER1, PTPN20, PTPRN2, PTPRO, PTTG1, PTTG2, PUM3, RAB11FIP1, RAB23, RAB26, RAB42, RAC2, RAD51, RAD51B, RAD51D, RAD54L, RAG1, RAI2, RANBP10, RASL11A, RBBP8, RBMS1, RBP4, RCCD1, RCN1, RCOR2, RECQL4, REEP1, REEP2, RELL1, REP15, REXO5, RHOD, RHOV, RHPN1, RIIAD1, RIMS4, RINL, RMI2, RMND5A, RND3, RNF125, RNF152, RNF186, RNF207, RNF213, RNPEP, RPS23, RPS6KA2, RRAD, RRAGD, RSPH14, RTL5, RTL8A, RTN2, RTN4RL1, RUMY4, RUNX2, RUNX3, S100A9, S1PR4, SACK1D, SACS, SAMD3, SAMD5, SAT1, SATB1, SAXO5, SCAMP4, SCHIP1, SCIN, SCLY, SCML2, SCN3B, SCNN1A, SDHD, SEC14L2, SECTM1, SEL1L3, SELENOM, SEMA3A, SEMA4F, SERPINE2, SETD3, SETD7, SETD9, SETDB1, SGCB, SGMS2, SGO2, SH3BP4, SHANK2, SHANK3, SHISA6, SHISA9, SHTN1, SIRPA, SKA2, SKA3, SKAP1, SKP2, SLC10A4, SLC13A3, SLC16A11, SLC17A9, SLC18B1, SLC19A1, SLC22A23, SLC25A34, SLC26A3, SLC2A1, SLC2A10, SLC30A9, SLC31A2, SLC38A10, SLC39A2, SLC3A1, SLC41A1, SLC4A11, SLC4A3, SLC4A8, SLC60A1, SLC66A2, SLC6A4, SLC6A6, SLC75A1, SLC9A2, SLC9B2, SLF2, SMARCD3, SMC2, SMC4, SMC6, SMYD3, SNCAIP, SOCS2, SOD2, SORBS2, SORCS2, SP5, SPACA3, SPATA13, SPATA21, SPC25, SPECC1, SPIB, SPON2, SPRED1, SRD5A3, SREBF1, SRI, SRL, SRPK3, SSUH2, ST3GAL1, ST6GAL1, STEAP3, STING1, STK17B, STON1, STOX2, STYK1, SUDS3, SUGCT, SULF2, SULT1C2, SULT4A1, SURF2, SUSD3, SVOPL, SWT1, SYT17, TAAR2, TACSTD2, TAGLN, TAP2, TAPBP, TBC1D31, TBC1D9, TBX2, TCAIM, TEDC1, TEDC2, TEKT5, TEX101, TGFBI, TIMP1, TIPIN, TLE4, TM4SF1, TM7SF2, TMC8, TMED5, TMEM107, TMEM132A, TMEM144, TMEM167B, TMEM171, TMEM237, TMEM238L, TMEM38B, TMEM63A, TMEM64, TMEM91, TMEM92, TMPRSS5, TMT1A, TNFRSF1B, TNFSF15, TNIK, TNMD, TOX2, TP53I3, TP53TG3, TPM2, TRA2B, TRAF1, TRAIP, TRIM36, TRIM54, TRNP1, TROAP, TRPM4, TRPM6, TRPS1, TRPV2, TSGA10, TSPAN5, TSPAN7, TSPAN9, TSPOAP1, TTC32, TTK, TTYH3, TUBB3, TUBB8B, TYK2, TYMS, UBE2C, UBE2T, UBXN8, ULK2, UNC5CL, UPK3A, UPP1, USP9X, UVSSA, VAMP5, VASH2, VAV3, VGF, VLDLR, VNN1, VWCE, WDFY2, WDFY3, WDR35, WDR45, WFS1, WIPI2, XK, XPNPEP2, XRCC3, XYLT1, YBX2, YTHDC1, YWHAE, ZBTB47, ZBTB7B, ZFHX2, ZFP14, ZG16B, ZIC2, ZIC5, ZNF112, ZNF25, ZNF302, ZNF367, ZNF516, ZNF518B, ZNF529, ZNF541, ZNF557, ZNF561, ZNF605, ZNF606, ZNF660, ZNF69, ZNF713, ZNF846, ZPR1, ZSWIM6, ZWINT
Column: 13073_2021_926_MOESM3_ESM.xlsx-BoC237-Unnamed_37

Genes (48): ABL1, AKT1, ALK, APC, ATM, BRAF, CDH1, CDKN2A, CSF1R, CTNNB1, EGFR, ERBB2, ERBB4, FBXW7, FGFR1, FGFR2, FGFR3, FLT3, GNA11, GNAQ, GNAS, HNF1A, HRAS, IDH1, JAK2, JAK3, KDR, KIT, KRAS, MET, MLH1, MPL, NOTCH1, NPM1, NRAS, PDGFRA, PIK3CA, PTEN, PTPN11, RB1, RET, SMAD4, SMARCB1, SMO, SRC, STK11, TP53, VHL
Column: 13073_2021_926_MOESM1_ESM.xlsx-Table_S1-Table_S1_List_of_genes_included_in_the_TruSeq_Amplicon_-_Cancer_Panel_Illumina
Caption: according to the manufacturer’s protocol. The chosen panel covered 48 cancer-related genes (Additional file **1**)  Additional file 1: Table S1. TruSeq Amplicon - Cancer Panel (Illumina)

Genes (50): ABCB4, AMER1, ANK3, APC, BRAF, BRCA1, CARD11, CREBBP, CYTH4, DHX9, DICER1, EGFR, FBXW7, HERC2, HSPA8, IKZF3, IL6ST, IRS2, JMY, KMT2A, KRAS, MAP2K1, MAP2K2, MAP2K4, MAP3K1, MET, MUC4, NCOR1, NFE2L2, NUP93, PIK3CA, PIK3R1, PIK3R4, PLCG2, PLXNB2, POLE, PPP2R5A, PPP6C, PTPRB, RBBP7, RBBP8, ROS1, SETBP1, SFPQ, SMAD4, SMARCB1, SOX9, TP53, TRAF3, TSHR
Column: 13073_2021_926_MOESM5_ESM.xlsx-Sum_CGI_pred_driver_mutations-Unnamed_1
Caption: harboring among others inactivating NF1 mutations paired with either a potentially activating FGFR1 mutation (K6**5**)  Additional file 5: Table S4. Summary of CGI predicted driver mutations and tables of SNVs identified in secondary resistant PDX models

Genes (203): ABCA1, ABCA8, ABCF2, ACACB, ACAD8, ADGRV1, AFF2, AGAP6, AKAP17A, AKAP6, AMOT, ANKLE1, APC, ARHGEF17, ARHGEF9, ARID5B, ASXL1, ATN1, ATP4A, BCL9L, BRIP1, C2orf78, CACNA1E, CARD10, CCP110, CDH16, CECR2, CEL, CELF4, CEP120, CEP162, CLTB, CNTNAP4, COL12A1, COL15A1, CR1, CREBBP, CRIP2, CSGALNACT1, CSMD2, CSRNP1, CYP2C19, CYTL1, DBH, DCC, DDX3X, DDX52, DGKD, DNAI1, DSP, DYNC2H1, EIF3F, EIF4A2, EIF4G3, ELMOD1, ENTR1, ETV7, FAM193B, FAM216B, FAM47A, FAT3, FBN2, FGF4, FGFRL1, FHOD1, FKBP7, FNDC3A, FREM1, GARNL3, GPR142, GREB1L, GRM1, GRXCR1, HERC2, HMX2, HOMER1, HOXD12, HS3ST3B1, HSP90AB1, IL6R, IL6ST, IL9R, IRX2, JHY, KANK2, KCNN3, KCTD10, KIAA0040, KIAA1143, KMT2C, KPLCE, KRT4, KRTAP19-8, KRTAP4-8, LARGE1, LGI4, LMF2, LRP1B, LRP2, LRRC10B, LRRC43, LTBP4, MAN2A1, MAP3K1, MATR3, MCIDAS, MCMBP, MFSD6L, MMP16, MPDZ, MUC16, MUC4, MVB12B, MYH14, MYH7B, MYO3B, MYO7B, NACA, NCAN, NEIL1, NEURL4, NHERF1, NIN, NLGN4X, NPAT, NPY4R, NT5E, OBSCN, OCA2, OR4C16, OR7E24, ORC4, OVCH2, OVGP1, PAPSS2, PARP4, PC, PCDH12, PCDHB6, PCSK5, PDXDC1, PEX6, PHF2, PITPNM1, PLEKHG4B, POU6F2, PPP6C, PRKCI, PRKN, PTPRB, PTPRD, PUM3, RASSF9, RBM39, RFX3, RNF6, RP1L1, RYR2, S100B, SAMM50, SERPINI2, SGSM3, SH2B2, SIGMAR1, SLC12A2, SLC17A9, SLC1A3, SLC27A3, SLC34A3, SLC4A3, SLC9A5, SLITRK4, SLX4IP, SMC6, SNX27, SOX9, SPOUT1, SREBF2, STAB2, SUPT16H, SYNE2, SYNGR1, TAF1A, TBC1D10C, TEKT2, TMPRSS4, TMPRSS5, TRIM4, TRRAP, TYRO3, UNCX, USP9X, VIPR2, ZCCHC8, ZDHHC19, ZIC1, ZNF142, ZNF425, ZNF462, ZNF589, ZNF66, ZNF780B, ZNF804B
Column: 13073_2021_926_MOESM5_ESM.xlsx-BoC10K7-gene

Genes (213): ABCA1, ABCA8, ABCF2, ABLIM3, ACACB, ACAD8, ADCY2, ADGRV1, AFF2, AGAP6, AKAP17A, AKAP6, ALPK2, AMOT, ANKLE1, APC, ARHGEF17, ARHGEF9, ARID5B, ATP4A, BCL9L, BRIP1, C10orf95, C16orf89, C2orf78, CACNA1E, CARD10, CCP110, CDH16, CECR2, CEL, CELF4, CEP120, CEP162, CLTB, CNTNAP4, COL12A1, COL15A1, CR1, CREBBP, CRIP2, CSGALNACT1, CSMD2, CSRNP1, CYP2C19, CYTL1, DBH, DCC, DDX3X, DDX52, DGKD, DNAI1, DSP, DYNC2H1, EIF3F, EIF4A2, ELMOD1, ENTR1, ERVW-1, ETV7, FAM193B, FAM216B, FAM47A, FAT3, FBN2, FGF4, FGFRL1, FGL2, FHOD1, FKBP7, FLG, FNDC3A, FNIP1, FREM1, GABRP, GARNL3, GPR142, GREB1L, GRM1, GRXCR1, HERC2, HMX2, HOMER1, HOXD12, HS3ST3B1, HSP90AB1, IL6R, IL6ST, IL9R, IRX2, JHY, JMJD7, KANK2, KCNN3, KCTD10, KIAA0040, KIAA1143, KLHL38, KPLCE, KRT4, KRTAP19-8, KRTAP4-8, LARGE1, LGI4, LMF2, LRP1B, LRP2, LRRC10B, LRRC43, LRRC9, LTBP4, MAGEA10, MAN2A1, MAP3K1, MCIDAS, MCMBP, MFSD6L, MMP16, MPDZ, MROH8, MUC16, MUC4, MVB12B, MYH7B, MYO3B, MYO7B, NACA, NCAN, NEURL4, NHERF1, NLGN4X, NPAT, NT5E, NXNL1, OBSCN, OCA2, OR4C16, OR4M2, OR52N1, OR7E24, ORC4, PARP4, PC, PCDH12, PCDHA6, PCDHB6, PCSK5, PDXDC1, PEX6, PHF2, PITPNM1, PLEKHG4B, POU6F2, PPP6C, PRKCI, PRKN, PTPRB, PTPRD, RASSF9, RBM39, RFX3, RNF6, RP1L1, RYR2, S100B, SAMM50, SERPINI2, SGSM3, SH2B2, SIGMAR1, SLC12A2, SLC17A9, SLC1A3, SLC27A3, SLC4A3, SLC9A5, SLITRK4, SLX4IP, SMC6, SNX27, SOX9, SPOUT1, SREBF2, STAB2, SUPT16H, SYNE2, SYNGR1, TAF1A, TBC1D10C, TEKT2, TIMCC, TMEM221, TMPRSS4, TMPRSS5, TRIM4, TRRAP, TTN, UCHL3, UNCX, USP9X, UTP14A, VIPR2, VSIG10L, ZCCHC8, ZDHHC19, ZIC1, ZNF142, ZNF197, ZNF425, ZNF462, ZNF589, ZNF780B, ZNF804B
Column: 13073_2021_926_MOESM5_ESM.xlsx-BoC10K7-CGI_gene

Genes (193): ABCA8, ABCF2, ACACB, ACAD8, ADGRV1, AFF2, AGAP6, AKAP17A, AKAP6, AMOT, APC, ARHGEF17, ARHGEF9, ARID5B, ASXL1, ATP4A, ATXN3, BCL9L, BRIP1, C2orf78, CACNA1E, CARD10, CCP110, CDH16, CECR2, CELF4, CEP120, CEP162, CLTB, CNTNAP4, COL12A1, COL15A1, CR1, CREBBP, CRIP2, CSGALNACT1, CSMD2, CSRNP1, CYP2C19, CYTL1, DBH, DCC, DDX3X, DDX52, DGKD, DNAI1, DYNC2H1, EIF3F, EIF4A2, EIF4G3, ELMOD1, ENTR1, EP300, ETV7, FAM186A, FAM193B, FAM47A, FAT3, FBN2, FGF4, FGFRL1, FHOD1, FKBP7, FNDC3A, FREM1, GARNL3, GPR142, GREB1L, GRM1, HERC2, HMX2, HOMER1, HOXD12, HS3ST3B1, HSP90AB1, IL6R, IL9R, IRX2, JHY, KANK2, KCTD10, KPLCE, KRT4, KRTAP19-8, KRTAP4-8, KRTAP5-7, LARGE1, LGI4, LMF2, LRRC10B, LRRC43, LTBP4, MAN2A1, MAP3K1, MCIDAS, MCMBP, MFSD6L, MMP16, MPDZ, MUC16, MUC4, MVB12B, MYH14, MYH7B, MYO3B, MYO7B, NACA, NCAN, NEIL1, NHERF1, NIN, NLGN4X, NPAT, NPY4R, NT5E, OBSCN, OCA2, OR4C16, OR7E24, ORC4, OVCH2, OVGP1, PARP4, PC, PCDH12, PCDHB6, PCSK5, PDXDC1, PEX6, PHF2, PITPNM1, PLEKHG4B, POU6F2, PPP6C, PRB3, PRKCI, PRKN, PTPRB, PTPRD, PUM3, RASSF9, RBM39, RFX3, RNF6, RP1L1, RPRD1B, RYR2, S100B, SAMM50, SCARF2, SERPINI2, SGSM3, SH2B2, SIGMAR1, SLC12A2, SLC17A9, SLC1A3, SLC27A3, SLC34A3, SLC4A3, SLC9A5, SLITRK4, SLX4IP, SMC6, SNX27, SORCS2, SOX9, SPOUT1, SREBF2, STAB2, SUPT16H, SYNE2, SYNGR1, TAF1A, TBC1D10C, TEKT2, TMPRSS4, TMPRSS5, TRIM4, TRRAP, UBR4, UNCX, USP9X, VIPR2, ZDHHC19, ZIC1, ZNF142, ZNF28, ZNF425, ZNF462, ZNF589, ZNF780B, ZNF804B
Column: 13073_2021_926_MOESM5_ESM.xlsx-BoC10C2-gene

Paper: PMC8283888 (part 6 of 14)
